Paper: PMC9678885
Gene lists read by software from the paper's tables and supplementary files (Rummagene). Names were converted to human gene symbols, whatever the organism studied; row order is not kept.

Column: 41467_2022_34653_MOESM4_ESM.xlsx-Figure_1D-NearestGene
Genes (408): CD53 NDRG4 EEIG2 ATP13A2 NEIL1 TBX21 ST3GAL1 COA8 TNFSF8 SUN1 TBC1D16 ACOXL ARHGEF2 KRT9 PEAK3 ERBIN DLK1 SH3BP5 PTK2 ZNF408 GSK3B IZUMO4 LIPC CYP11A1 SSTR4 OTUD7B PLXNB2 RNF125 MTCH1 SLC7A10 MYCBP2 CCDC97 LMX1A TRMT6 ASCC1 TRMT44 FAM163B CCND3 COL26A1 FCHSD2 KRI1 ZDHHC14 SRSF5 HCRT RAB19 TMEM120A ARHGEF1 BTRC KAZALD1 CSK CTSH CHMP6 COL6A2 LYVE1 NPY XAGE3 SVIP DGKA TARBP1 ACY3 SDK1 DOCK9 MYO18A SEPHS2 SLC5A10 PEX5L ZFP1 DDX3X RASA2 B4GALNT4 ZFYVE28 DISP3 SMURF2 AXIN1 LNPEP BCL7A SLC38A1 LYL1 STARD9 TTLL2 KRTAP19-8 ZSWIM6 EMP1 SLC7A6OS ASB1 MYEOV LRFN2 ZMIZ1 C9orf78 B3GAT1 FLT3LG WNT10A PRKCE CEACAM3 IQGAP1 F7 RMND5B LMNA ADD1 NOM1 CABLES1 CHST12 RGS12 PRKD2 EGR3 NFATC3 OGG1 ZSCAN10 LRIG1 PADI2 SPAG8 JCAD UBE2D2 ADGRE2 SEMA4A MGAT3 AOAH LAT2 FOSL2 BHLHA9 S1PR3 ZFAT KMT2E PDE4D SSX2IP FSD1L TPM4 BPI SSBP2 SLC2A1 ALDH2 PJA2 DSTYK TPCN1 MMP9 HES1 TPD52L2 SASH1 SMPDL3B TNFAIP8L2-SCNM1 CREB1 EMC8 PHYKPL ZNF596 CLIP2 CFAP46 UBE2L5 TMEM164 DCAF12 FBXL14 AIPL1 C10orf53 AKAP7 ARHGEF18 ATP2A3 ERMP1 LMBR1 SACK1G CD4 DAPK1 CYTH4 SASH3 FOCAD TRAP1 RASGRP2 SYPL1 MDM4 TRIM46 FOXO3 SEMA3D SH3BP2 TMBIM6 GRHL3 CD37 DENND3 SMAD2 F2RL3 ATP2B1 AGO2 VPS9D1 CYTH1 LRRC32 INTS1 ZNF670 ATP12A USP18 LIMD1 PYGM MTSS1 RASAL3 SLC4A8 C5AR1 DRC4 TTC28 PHF10 CD1C LRRC43 C9orf72 TSPAN16 LRP5 MED9 ALYREF SELPLG IFNLR1 IQSEC1 TFAP2E NSMF MAN2A1 HAAO GABRD PIKFYVE CALM1 CSGALNACT1 ZNF608 RAPGEF5 SLC2A8 CD82 GM2A DENND2D GMPR CLCC1 HYLS1 ANKRD13D LCN6 CLEC17A GNA15 FPGS ERC1 RSPH14 PRMT7 TOX2 SYTL3 NKD1 STX10 MCEMP1 GFI1 NAPG PKIB ZNF787 ZBED4 NIBAN3 AKNA RERE EPHA2 NDST3 UBASH3B RASA1 VIPR2 ICAM2 NAPA TGFBR1 DIAPH1 PPDPF SPATA2 UQCC2 NUDCD3 ARPP21 PGLYRP4 CSNK2A3 RXRA BCKDHA ABCA1 SERINC2 TBC1D20 MAML3 RSL24D1 GAB3 GSDME ADA2 STX1A H3-5 LEF1 EHMT1 IQGAP2 LHX6 EZH2 SKI RGSL1 LSM7 NR4A2 SLC12A8 ZNRF3 ACSF3 RNF44 RASSF5 PLXND1 PIK3C2B FANCC MEF2D CCN4 ARHGAP39 TAFA5 CD72 GTF2A2 MAG SEC14L1 CYFIP2 TM9SF3 STK17A CD52 DNAH14 ZBTB7B RAPH1 ELK3 PRMT2IP PWWP2B CPNE5 SUSD2 STK17B GPR137 SFMBT2 PPP1R16B PYGB PLEC ITGA4 MC1R MXI1 DDIT3 PLPP7 CD276 TMBIM4 HELZ2 ADARB2 GLRX HACL1 LMTK2 RAP1GAP2 HRH2 PLD6 DEK EFNA3 CAPN14 ARHGAP29 RASSF2 PTPRCAP CD244 POMC SLC9A8 IL21R RGL3 SUN2 KANSL1L SDC3 CTTN MDM2 NCOR2 IFNGR1 SFXN2 MNAT1 VOPP1 MYL12A DIPK2A AGR3 ADARB1 XPO6 S100A9 PHC3 SLC39A13 PDGFB ST14 BIN2 RHOBTB2 JAG2 SLC35E2B BANK1 TNRC18 DDIT4 AK8 PRR7 SNAPC3 SLCO2B1 MGAT1 SPP1 ATP2B4 DERL1 N4BP3 ZNF318 RNF19B CDK9 MAP2K6 TRPM2 PDLIM3 NPAT EMID1 PIERCE2 FXN FKBP9 IGFBP5 CLC DMWD PITPNA VPS37C DYRK2 MPZL1 ARHGEF12 CHKA JKAMP TBC1D10C BTF3L4 BHLHA15 ZNF732 BCL3 SLC1A4 TAS2R40 ODAD1 DPEP1 ZNF532 SLC27A5

Column: 41467_2022_34653_MOESM4_ESM.xlsx-Figure_2B-EnsemblID; 41467_2022_34653_MOESM4_ESM.xlsx-Figure_2B-symbol
Genes (55): CCDC159 HNRNPAB SFXN3 RBBP4 DNAJA1 ESCO2 ATP2B4 YWHAB PTK2 TSPAN9 ZNF496 GSN ARHGEF12 RRM2 CSF3R GYS1 GRINA FARP1 GNPDA1 DRAM1 YWHAQ ILF2 TPX2 DOC2A SLC3A2 MFSD1 RASSF4 MYBL2 NUSAP1 BUB3 RBM8A NLRC5 ZEB2 SH3PXD2A SERPING1 SERPINB6 HNRNPA2B1 PDE10A SERPINB1 EPN2 GNG11 LEF1 GUCA1B TRNP1 ADGRA2 HNRNPM TTC28 HNRNPD PBK NUDT16 GNAI1 TAF9B SAE1 SAMSN1 ETV6

Column: 41467_2022_34653_MOESM4_ESM.xlsx-FigS4D-symbol
Genes (626): NDST3 SLC6A19 ANKRD18A WNT10A TSPAN16 RHOBTB2 ADAMTS14 FBLN2 CHST13 WNT5B SEMA3D RNF44 S100A9 SARDH SNRNP200 MGAT3 LINGO1 SNRPN RNFT2 RPS6KA4 ACSF3 LRRC32 MYO7A DENND2D SLC9A8 CTNNBL1 IQSEC1 HYLS1 POU2F2 IGF2BP3 ARHGEF2 ERBIN GOLGA7B PRKAG1 TOX2 CYP11A1 ITGB2 ODC1 PRKACG RASGRP2 DRC4 MED9 CD4 FGFR1 TTLL2 ZNF141 RSPH14 TRMT44 MGAT1 ESR1 TACC1 MICAL1 NOM1 C10orf53 SLC12A8 ADORA2A UBASH3A CREB1 NCOR2 KMT2E PIKFYVE MMP9 KIT CYFIP2 MAG ZYG11B FXN RXRA C10orf105 DDHD1 PDLIM3 MSI2 STX10 VPS9D1 DDIT4 FOSL2 DUSP6 SLC6A7 TXN2 CHRNA4 TRIM46 MDM4 ARFRP1 PIERCE2 PPP1R37 PDGFRB PPIA NKD1 ANKRD7 TRIP10 KRI1 KNG1 STK17B MOB2 MNAT1 SH3BP2 ADGRD1 GFI1 RAD50 KRT9 FRMPD4 MZB1 PSAP ZFP1 DIPK2A PIM2 ACTG1 KCNG2 PCDHGC5 SLC48A1 AKNA LRFN2 RASAL3 SYTL3 NAPG HCRT ATP2B1 HDAC4 ZDHHC14 JCAD RASSF5 BAG5 CCDC74B CD82 FAM163B SPIB ZFYVE28 XPO6 GRHL2 DDIT3 PHF10 ANKRD13D TESC STARD9 XBP1 CSNK2A3 KCNK9 TPM4 ZNF750 LNPEP RGSL1 PYGB GNA15 PRMT7 CLEC4E MYL12A ASB1 ADGRE2 GSAP CHMP6 ZNF608 DENND3 LMX1A EMID1 NAA16 HDDC2 PTK2 TMCO1 ATP2A3 REM2 NSMF BCL3 MXI1 SLC38A1 POMC DGKA ARHGAP4 SLCO4A1 ARHGAP29 MIEN1 MCFD2 TCFL5 TSPAN8 GTF2A2 DPEP1 DEK SLC2A8 BTF3L4 NCKAP5 AK8 GRK2 CCND3 TNRC18 PHC3 TMEM120A FASLG CRYBB1 SELPLG BPI TARBP1 KRTAP5-9 STX1A SUSD2 PSIP1 ZNF318 MAMLD1 CSGALNACT1 SLC39A13 SFMBT2 SKIL CD1C COPZ1 ZSCAN10 SH3BP5 GTSE1 SLC16A6 SSR1 TNFSF8 RERE RAC2 AGR3 PEX5L SBF1 XKR3 CTSH LCP1 ZNF423 TFIP11 ADCY7 STYK1 C10orf71 MEF2D TTC28 PTPRCAP EFNA3 PLEKHH1 CCDC187 LYL1 F2RL3 KRTAP19-8 ACOXL ACY3 LMNA EMC8 CDK5R2 GSDME HBEGF RASA1 BCAR1 PHYKPL SLC2A12 C16orf54 CCDC102A NRGN FCHO1 CLDN34 SH2D3C NCOA3 KCNN1 NRBP2 SEC22A LEF1 JAG2 OGG1 TNIK RORC SUN2 C20orf203 NCKAP1 SDK1 FNDC3B ASXL1 MTCH1 ADD1 LIMD1 SASH1 ZBTB7B N4BP3 BLNK PDE4D LIPC ASPSCR1 CALM1 CHMP4B CALCB D2HGDH PRKD2 CCN4 MAPKAPK2 ELF4 TPD52L2 TSC2 TOR4A BRPF3 KCNJ12 DNAJB12 CARHSP1 ATP12A SYT2 SMPD3 EGR3 ITGA3 PDGFB RGL3 ZBED4 RASD1 SERF2 NNMT IL21R SWAP70 DYNC1LI1 DUSP10 UPF3A BANK1 TM9SF2 UBE2D2 RGS12 TUNAR XAGE3 CSK KCTD5 WNT7B UBASH3B RTN4 TBC1D8 KAZALD1 LCP2 C9orf78 TSC22D2 DYRK2 CDH1 ARHGAP31 ITGAD ARHGEF12 LRP5 ATP6V0A1 DMWD QPRT NPY TAS2R40 ETNPPL FOXO3 TRAPPC10 CPLX2 ZBTB18 FKBP9 CLMB LRIG1 AGR2 GAS6 IQGAP1 FAM8A1 CFAP46 SLCO2B1 IL17RA NPPC GM2A CNTLN AXIN1 DERL1 SH2B3 ACSS1 BCKDHA FPGS FBXL14 TRAP1 NEIL1 PLD6 MTIF3 SLC12A3 HRH2 SLC4A8 ALYREF CIB2 ABHD12B PTCRA NUTF2 CTNNA1 SRSF5 USP18 CLIP2 XXYLT1 TAFA5 TRPM2 JKAMP PSD4 BCL7A BAHCC1 TTC38 NR4A2 CHST12 RGS1 PPP1R12B ZMIZ1 MBTPS1 CDC42EP1 UQCC2 IGFBP7 PXDN PSMG3 ZSWIM6 TRABD UHRF2 SSX2IP PLPP7 DSTYK AKAP7 SLC7A6OS RAPGEF3 ZNF367 COL6A2 CCDC97 NMUR1 SLC15A1 FOXK2 FOXB1 KANSL1L MYEOV UNC5A MMP17 SEPHS2 C5AR1 CDK9 DUSP1 C11orf21 RALGPS1 FSD1L CLCC1 LCN6 LHX6 ADGRG5 PRR7 NUDCD3 CD37 NFATC3 SMAD2 MYL4 COL25A1 ST3GAL1 GMPR SP4 MYO1C SNX9 PAG1 ARID3B TMBIM6 GAD2 DTX1 EEIG2 ZNF821 ODAD1 GSK3B SVIP HES1 DDX3X CD28 EPS15L1 COA8 DLK1 ATF7IP IKZF2 MXRA7 RMND5B PDE4A JUND BRD9 MXD3 AKTIP AMZ1 OTUD7B ZNF596 CD72 ZNRF3 HMHB1 RNMT ERMP1 BBS2 RFESD H3-5 SEMA4A MC1R SMURF2 LOC400499 ABCA1 ARHGEF1 FAM133B GIMAP8 SASH3 RAPH1 PLCG2 IL22RA2 HAAO IQGAP2 SEC14L5 PLXNB2 IGFBP5 APOA1 DOCK9 TPCN1 MTMR1 C9orf72 SLC7A10 IGLL1 PLXNC1 F7 ANXA4 NEK6 SPAG8 FCHSD2 CYTH1 OSBPL8 CYBC1 BIN2 DNAJC10 B4GALNT4 SACK1G MYBPC2 KIAA0513 RUNX1 PLIN3 STK17A HACL1 LITAF MYO18A MSH6 ZNF787 MYCBP2 UBE2L5 ENPEP HELZ2 RAP1GAP2 TBC1D10C CPNE9 ENG HSH2D SUN1 SLIT2 ALDH3B2 APCDD1 MRPS18A VPS37C CAPN14 FANCC SLC1A4 PLEC ZFAT MDM2 TBC1D16 CPNE5 ZNF670 ZNF532 PWWP2B SPP1 TLE4 KLHDC4 CD79A ARID5A FAM53B CTTN SLC5A10 SLC27A5 ARHGAP39 WIZ NUP88 ALPP SEC14L1 PJA2 PPP1R16B KRTAP5-7 APEH RIOK2 GNPDA1 ITGA4 INTS1 NLRC3 CBFA2T3 PMM1 CLCN4 TMBIM4 GZMA ATP2B4 TNFAIP8L2-SCNM1 SYPL1 CD244 CPZ QPCT DRC7 SNAPC3 LGALS9 CDKN1B DIAPH1 BHLHA9 PITPNA CABLES1 DOCK10 ASCC1 NIBAN3 VOPP1 RASA2 PLXND1 ZNF732 LAT2 TMEM204 DBN1 B3GAT1 MAPKBP1 S1PR3 PKIB SDE2 PIK3C2B SH3BP1 LMTK2 ERC1 SFXN2 ADARB1 EXOSC4 LMBR1 RNF125 CYTH4 TPST2 BTRC NDRG4 ELK3 RCN3 GFY PRMT2IP FLT3LG ALDH2 SPATA2 FCGR2A ARHGAP22 COL26A1 PRM1 NADSYN1 PARVG NAPA

Column: 41467_2022_34653_MOESM4_ESM.xlsx-FigS5I-RNAseq_Reh_RUNX1_and_ETV6-RUNX1_knockdown_padj_0_05; 41467_2022_34653_MOESM4_ESM.xlsx-FigS5I-Unnamed_1
Genes (128): EEF2 ACKR3 EPHB3 PSD4 FAIM MCM3 FARP1 UTRN ARHGEF12 ATOSA POLA1 CREB3L2 GNG7 GINS4 HMGB3 MYBL2 IGF2BP1 GREB1 DPYSL2 SSRP1 ADCY7 CLPTM1L HMGN2 TIPE1 MCM6 PSMG1 TSPAN13 CDCA8 ABCC1 SCARB2 HSPG2 MAPK13 EPN2 XRCC2 RHOBTB1 CNNM2 ADGRE5 KCNS3 RTN4R HNRNPAB TNFRSF10D RGS16 RNF213 RGL1 GNG11 TNS1 BCL2 NLRC3 SRSF7 BLM ORC1 BIRC5 TXNIP NPY ESCO2 NOP56 ITPR3 GYS1 MCM7 HELLS EEF2K CEACAM1 MICAL3 SPON1 GRAMD1B NUSAP1 TRIB1 EWSR1 CLEC2D DIAPH1 CSF3R KDM4B CBFA2T2 SSH2 SNX22 TAF15 SPC25 MSR1 BUB3 PIP5K1C RNF44 CORO1A SAMSN1 KLC3 DAB1 RIPOR1 CKM GINS1 PFKFB3 CSK SUV39H2 LMTK3 LPIN1 GNPDA1 PRDM7 CD81 SLBP IL7R GEN1 CREBRF FMNL3 PTPRE ZW10 RASA4B GRINA CHEK1 TSPAN9 HMGN1 COL5A1 CCDC57 TTC28 MED14 NOTCH2 KLHL30 IRS2 TUSC3 PLOD1 RASSF10 KLC4 RASA4 MTMR1 SCARF1 CTSL RGS1 SKA3 DRAM1 TRPM2 CUX1

Column: 41467_2022_34653_MOESM4_ESM.xlsx-FigS8A-EnsemblID; 41467_2022_34653_MOESM4_ESM.xlsx-FigS8E-EnsemblID
Genes (304): ECE1 TRMT61B DMPK LYAR ADARB2 TMEM273 TRIB1 HSH2D SCARF1 RAB35 FNDC5 SYNCRIP CPNE2 POLA1 NOC3L CD109 PSAP OR2B6 HGSNAT ATG9A NUCLEOLIN HGFAC NBPF11 RFC3 PIM3 BSDC1 SKI CEP83 TTC28 MPP1 VAV1 IFIT3 IRAG1 PXN RRM2 DCAF6 MTM1 DENND2B CSK ATOSA SLC39A14 LMNA SNRK NBPF26 MBD6 HMBS DOCK9 STAT5A FARP1 ATXN1 ARID3B TOM1L2 GRK5 ZFYVE1 TPRG1L KLC4 LITAF BEST3 BCL2L1 IPCEF1 IFFO1 KDM4B KLHL6 OPALIN NT5DC3 PLD3 F13A1 CHEK1 KLHL24 COL5A1 KANK2 ZNF543 DKC1 SYNRG ASH1L GNPNAT1 EEIG1 LRRK1 STARD3 CCNE1 PRKCH OPTN INPP5D ERLIN2 WASF2 LIMA1 GSK3B SYTL3 RGS12 MAST4 MCCC2 ATOSB SSR3 SLC41A3 HK2 INPP5A HMMR SMIM3 CRAMP1 NUP37 TTYH3 GNG7 ARID1B CDK16 CASP10 IVNS1ABP MCM4 BLM KMT5B NAV2 CABLES1 MAN1A1 FCMR MTMR3 RUMY1 ZNF76 DENND11 SCAMP2 ABLIM1 NRBP1 KAT2B IL2RG WDFY2 DMWD SORL1 CACNA2D2 RYK CREBRF TRIM68 PSMG1 NCOA3 DNAJB2 STK24 SKA3 SNX33 SHLD2 NOP53 MTFR1 ZNF821 CBFA2T2 HSP90AA1 NBPF9 FGFR1 CPT1A HAPLN3 MILR1 CDK2 TMUB2 FTH1 DNMT3A TNFRSF10A B3GALT4 SERTAD3 SEH1L UBE2H PAFAH2 UBE2V2 HIP1 IQSEC2 GAB3 KCNK3 KIF13A ABTB1 RAPGEF3 DAB2IP EPOP CPQ TNFRSF10B SFXN2 NOD1 TCF4 TMEM63A RCC1 PTPRN2 DOK3 PBXIP1 UBR7 MFSD2A CANX SBF2 UTRN NBPF15 MMD GRAP JAK2 PHLDB3 SMPD1 HERPUD2 SLC12A5 SLC26A11 CEACAM1 PHACTR1 JCAD ACVR1 MCM6 HELZ2 MYO5C COLQ NDRG1 CD37 MBD1 NAB2 PARP10 FAM227A HSDL2 FOXO4 TRAK1 TYRO3 KIAA1671 C9orf40 IFIT2 UXS1 PLEC EIF2B3 YPEL5 ERG EFCAB14 CFLAR PRIM1 RNF44 PSEN1 ADA2 BTG2 FADS1 SLC6A16 CTXN1 KHK PPIF SPIB FAIM ZER1 STK38 FHIP2A CILK1 AQP6 PPP1R3B SNX17 TNIP1 NUB1 KIAA1191 MBTPS1 YPEL3 DSTYK SERPINI1 TBC1D13 VPS37C PINK1 NCKAP5 PMS1 AKAP13 TOM1 MBD5 CLMB DPEP1 SPATA2 DDN TXLNB CCDC102A TBC1D10C ZNF652 DLL1 TIPIN TJP1 DENND2D RIPOR1 HBP1 CYP27B1 TNFRSF14 RASL10B FZD7 DIP2C NOTCH2 ESAM DCAF5 MAP3K11 ITPR1 UNG CTTN FGFBP3 MAPK7 HPRT1 XRCC2 FCHSD2 NBPF8 GNG11 SUV39H2 GRAMD1B TMA16 WIPI1 ATP6AP1 PAICS ARHGAP23 DNASE1 ADGRE5 RAB3D DGKZ MCTP2 NEK3 GRINA ZBTB4 PGPEP1 COA7 ST3GAL5 PNRC1

Column: 41467_2022_34653_MOESM4_ESM.xlsx-FigS8A-symbol; 41467_2022_34653_MOESM4_ESM.xlsx-FigS8E-symbol
Genes (305): EFCAB14 DOCK9 TNFRSF10B MYO5C BEST3 RAB35 ARID1B DLL1 RASL10B ZFYVE1 PPP1R3B PTPRN2 NUP37 IL2RG CD109 PSMG1 FNDC5 MAPK7 GRINA ZNF652 TMEM273 WIPI1 DGKZ TBC1D13 PHLDB3 ATXN1 YPEL3 SKI TRMT61B TPRG1L ATOSB UBE2V2 GSK3B PSEN1 CPQ ARID3B HIP1 FZD7 PXN GNG7 UXS1 F13A1 COL5A1 HSDL2 ZNF821 DNASE1 GNPNAT1 MBTPS1 PIM3 NBPF11 NBPF8 CILK1 HERPUD2 MAP3K11 KAT2B FCHSD2 UBE2H CBFA2T2 TNIP1 C9orf40 ATG9A SLC26A11 MBD6 CPNE2 CEACAM1 SNX17 CASP10 SNX33 DOK3 EEIG1 SORL1 DMWD HMBS TBC1D10C NUCLEOLIN SPIB DAB2IP SMIM3 KIAA1191 NOTCH2 EPOP FGFBP3 KDM4B PAICS KIAA1671 TOM1 DNAJB2 MTFR1 TTC28 RUMY1 HGFAC NAB2 NCKAP5 GRAMD1B FADS1 TMA16 COLQ NDRG1 IPCEF1 RFC3 CABLES1 IVNS1ABP RRM2 SERPINI1 JAK2 GNG11 MTM1 SBF2 BTG2 SKA3 HSP90AA1 CFLAR IFIT3 ESAM NCOA3 MBD5 FOXO4 DSTYK FTH1 MATR3 CPT1A MMD NUB1 FGFR1 HMMR ADGRE5 OPALIN ARHGAP23 SSR3 VPS37C ADARB2 PBXIP1 HELZ2 NOC3L PAFAH2 NEK3 ASH1L ECE1 KANK2 STARD3 ABLIM1 MBD1 SERTAD3 PPIF SFXN2 TMEM63A EIF2B3 LYAR JCAD TNFRSF10A IFFO1 NBPF15 DKC1 CCDC102A PNRC1 ZBTB4 CTXN1 SYNCRIP MAN1A1 CTTN MCM6 TIPIN GAB3 TYRO3 SHLD2 MILR1 TMUB2 FAM227A TJP1 GRAP WDFY2 TRIM68 IRAG1 SPATA2 SCAMP2 KMT5B STK24 FCMR CCNE1 ATOSA TNFRSF14 HAPLN3 KLC4 CEP83 SEH1L IQSEC2 INPP5D CRAMP1 CDK2 LIMA1 MCM4 AQP6 SYNRG IFIT2 COA7 STK38 KLHL24 DCAF6 AKAP13 ITPR1 DIP2C LMNA MPP1 MAST4 INPP5A PRKCH VAV1 MCCC2 PRIM1 POLA1 CDK16 TCF4 B3GALT4 NT5DC3 SMPD1 SLC12A5 GRK5 PGPEP1 LITAF MFSD2A DENND2B PHACTR1 TTYH3 UTRN HBP1 MTMR3 DNMT3A ZER1 ST3GAL5 DENND11 HSH2D ACVR1 UBR7 OPTN RGS12 KCNK3 HGSNAT KLHL6 SNRK ZNF76 SLC41A3 FAIM ABTB1 PINK1 CANX NOD1 TRAK1 CLMB SUV39H2 YPEL5 CHEK1 PLEC PARP10 OR2B6 CYP27B1 CREBRF FHIP2A TRIB1 TOM1L2 FARP1 BSDC1 RIPOR1 TXLNB NAV2 KHK SLC39A14 RCC1 ERG DMPK HPRT1 ATP6AP1 XRCC2 PLD3 CD37 RNF44 WASF2 RAB3D DPEP1 NRBP1 BLM ERLIN2 DDN RYK ADA2 SLC6A16 SYTL3 LRRK1 RAPGEF3 HK2 DENND2D PSAP KIF13A DCAF5 CSK NBPF9 MCTP2 NBPF26 SCARF1 NOP53 STAT5A ZNF543 CACNA2D2 BCL2L1 PMS1 UNG
